Gene lists read by software from the paper's tables and supplementary files (Rummagene). Names were converted to human gene symbols, whatever the organism studied; row order is not kept.

Genes (918): RSL1D1, RPL13, MCM7, PSMB7, NUF2, UQCRC1, CTR9, WDR43, YBX1, CENPN, PSMD1, RRP1, UBA52, BYSL, RPS10, HCFC1, RPL38, CDK11A, CDC6, SART3, BRF2, DTYMK, ECD, GTF2E1, EIF6, COQ4, HAUS4, MED11, UXT, EIF4A3, UTP15, ATP5F1C, SS18L2, CFL1, MCM3, INTS11, PSMA6, U2AF1, MED18, ADSS2, PSMB1, DNAAF10, RPS18, POLD3, MTREX, GRPEL1, PTPN23, CHAF1A, POP5, RPSA, PPIL2, NDC80, ELL, GEMIN5, HSPD1, CMPK1, PSMC2, UBA1, SNRPD3, PSMD12, EIF3B, NOL11, BIRC5, SNRPG, STX18, PAK1IP1, XPO1, POLR3H, UBA2, POLR2H, COPZ1, DYNC1I2, PGAM1, URI1, GTF3C1, SYMPK, PSMA2, ACTB, TP53RK, RPL10A, WDR18, SEC61A1, ANKLE2, RNMT, CCT3, ISG20L2, TUFM, HEATR1, RPL36, GTF2H4, CTNNBL1, EIF2B5, AFG3L2, RSL24D1, TUBB, NARS1, UBE2I, TAF1B, TUBGCP6, SAE1, PSMD3, IMP3, RPL12, LSM7, SNW1, RAD51C, EEF2, TRAPPC5, PFDN6, DDX41, SARS2, NOP58, NOL10, PUF60, CENPW, NUS1, NHP2, TIMM44, TTI2, SF1, COX10, MCM3AP, CARS1, RPL18, NOP16, CHMP2A, CINP, EIF3F, CLTC, ANAPC1, PPP1R8, NAT10, NXF1, FCF1, CDC123, PGGT1B, DDOST, TUBGCP3, ARIH1, PABPN1, INTS9, INTS4, SKIC8, H3C14, POLA2, PRPF19, EEF1A1, PRELID1, COPS8, PSMD2, RFK, RACGAP1, AQR, NVL, RAN, UFD1, SAP18, HSPA9, SNRPB, GNL2, NUP93, DDX49, HAUS6, RPL34, RFC4, GTF2E2, ALG1, HJURP, ILF2, UBL5, SRP19, PSMB6, RBM25, POLR1C, DBR1, ALDOA, OSGEP, RPLP1, YKT6, NOL6, TUBA1C, H2AC18, ELOB, DIS3, SNAPC3, POLE2, RARS2, CSTF3, RBMX, TBCB, POLR2E, WEE1, SF3B2, ERCC2, CDC7, ATP5MG, ATP6V1G1, KAT8, NUDC, LUC7L3, ERH, RPAP1, RPL30, RPL3, SF3B1, MRPS34, GTF2B, NELFB, MED4, RABGGTA, RPL7L1, ATP5PO, POLR2C, ACTL6A, SEC61G, SYS1, ZNHIT2, PPP2R1A, DDX54, SEC13, FNTA, NAPA, GEMIN8, DHPS, PPWD1, PCBP2, PRIM1, ATP6V1B2, NEDD8, IPO13, SRSF3, RBM8A, SRSF2, SCAP, ADSL, CNOT3, NKAP, BUB3, EIF5A, DHX37, RPLP0, ZBTB11, NOC2L, SF3A1, RPS6, NOB1, EIF3I, SRSF7, HNRNPK, RPL37A, CENPC, PHB1, HNRNPC, GPS1, TRNAU1AP, RPL24, TRAPPC11, PAFAH1B1, GMPPB, UQCRFS1, PSMG4, ATP6V1A, HMGCS1, TUBGCP2, THOC5, POLR2D, POLR2B, PRPF38A, HAUS3, NUP155, RTF2, NCBP2, RRP12, ALG11, AARS1, RPS28, RPS14, HINFP, RRM2, FARSB, MFAP1, TCP1, SMG5, ATP6V0B, ESS2, PSMD4, ARMC7, TBL3, TIMM10, CCT4, RUVBL1, ATR, ETF1, DNAJA3, TXNL4A, ABCF1, WDR3, UPF2, PSMC6, GINS4, AKIRIN2, RPL14, PES1, CDC37, GTPBP4, TOMM40, SRCAP, ATP5F1B, RPP38, MTG2, PPP2CA, COX4I1, KRI1, RPS23, TXN, ROMO1, CDC45, CENPA, POLRMT, HUWE1, SDE2, TERF1, MCM5, CTPS1, NUDT4, H2BC13, PSMC1, MED30, SPC25, WDHD1, PPP1R11, GPN1, IGBP1, SRRT, TUBGCP4, MAGOH, SSRP1, GTF3C5, RBBP4, H2AC14, TUBG1, WDR77, MMS22L, RBM14, POLR2L, COX5B, LSM4, NIFK, DCTN5, YARS2, RAD21, TRIAP1, SNRNP35, RBX1, DHX9, KIF11, ATP6V1D, GTF2H1, HYPK, NUTF2, ANAPC2, VMP1, KARS1, LARS1, COPB1, SNUPN, POLE, MCM2, RPL18A, POLR2A, ABCE1, SRBD1, NMT1, ESPL1, PPP4C, DUT, SUPT16H, RPL21, AHCY, ELAC2, EPRS1, TFRC, RPL35, LTO1, PHB2, EIF2B1, MIS12, GABPA, PLRG1, SNRNP25, MYBBP1A, NPLOC4, U2AF2, IMP4, VARS2, CIAO3, COPG1, DNMT1, XAB2, RPS3, NUP160, MASTL, TRMT5, RPS29, LSM5, PMPCA, SRRM1, MAT2A, CDC27, TANGO6, PRPF31, PRMT5, CAPZB, RPL15, NEDD1, POLR3A, SPC24, RBM17, TIMM13, PPP1R12A, MRPS14, PSMA3, MRPL18, RPS27A, RPL7A, PRPF4, ARCN1, PDCD11, MRPS21, SOD1, CHERP, PSMG3, CMTR1, DGCR8, H2BC11, WDR74, BOP1, POLR3B, OGT, POP1, TBCD, CCT6A, PPAN, ILF3, MED12, POLR2G, RPL27, RNF20, NUDT21, SCFD1, PSMB4, COPS4, PCNA, DYNLRB1, ACTR2, RPL13A, UBE2M, RANGAP1, PFDN2, RPS20, CDC20, PCBP1, GUK1, RCC1, POLD2, UTP20, DNAJC9, ATP5MF-PTCD1, CPSF4, HNRNPL, CDT1, MED22, RPL5, RPL23, TIMM23, ZMAT5, SRP54, RPS4X, PSMD11, CENATAC, DONSON, RUVBL2, UPF1, PKMYT1, RFC5, EFTUD2, GINS1, CHEK1, CDC16, DTL, MYC, SMC3, RPS9, ATP6V1C1, TARS1, BUD31, LSG1, EIF5B, PTPA, EXOSC2, RAD51, DHX15, CWC22, DAD1, SLC35B1, DNAJC17, ERCC3, ORC6, RIOK2, SF3B5, POLR1F, OGDH, RPL7, CCNA2, CKAP5, TRRAP, PABPC1, GINS3, CHMP4B, PSMB3, DDX18, NOP56, PSMD6, SRSF1, TOP3A, WDR33, RRS1, PLK1, MCM4, TXNL4B, MED27, CRCP, NOL9, RPA2, EIF1, NOP9, RFC2, GTF3A, DDX51, TRNT1, TOMM22, EXOSC6, DDX47, FNTB, COPB2, PRC1, CENPK, DYNC1H1, RPL6, RNPC3, RPA1, ANAPC5, SSU72, HARS1, GART, SMC4, EIF3D, HSD17B10, DKC1, RPS5, SLU7, YJU2, SNRPF, NAA15, SUPV3L1, CDC42, TICRR, PPAT, PCID2, EXOSC4, EIF3A, PWP2, COPS6, MAK16, POLR2I, POLR3C, KIF18A, RBM39, RPS15A, PSMC5, MED6, SEH1L, RPL11, COX6B1, RPL19, NOC4L, ISCU, NAA50, EIF2B4, RFC3, MRPL45, RAD51D, WDR12, SBNO1, CRNKL1, DHX33, ALG14, INTS3, DHX8, THOC2, MRPL46, LSM12, PPA1, DHDDS, SMC1A, NCBP1, RPS2, NLE1, HMGCR, PHAX, PSMA1, RPL32, PDRG1, RPL35A, SKP1, MARS2, SNRPD1, PMPCB, MDN1, USP39, RPS16, TTI1, HAUS5, TAF6, ANAPC4, PRPF6, PNKP, CIAO2B, EIF2B3, TONSL, CDK1, KIF23, CCNK, ACTR10, SPCS3, BANF1, DDX27, CDK7, SAMM50, GPN3, NSA2, CDC73, TRAPPC1, ARL2, TTC1, HSPE1, TFAM, CDC5L, BUD23, CPSF2, BRF1, EIF2S2, ELOC, PSMB2, DDX20, SNF8, MRPS24, COA5, MRPL38, CTDP1, DNM2, UBE2N, WDR82, RPF2, PRPF38B, SNRPE, CPSF1, RPL23A, PREB, FBXO5, LAS1L, NUBP1, NUP88, GNL3, CYCS, H3C13, USPL1, DPAGT1, KANSL3, TPR, TRAPPC3, CACTIN, PAM16, YARS1, PPP1R10, DDB1, DDX21, INTS8, FARS2, TUBA1B, EIF3C, DMAP1, SNRNP70, SF3B4, MRPL53, DHX16, GGPS1, CCND1, RRM1, RPS15, VIRMA, MVK, SNRNP200, NOP2, SBDS, METTL16, RPL17, SF3A3, COPS5, PGK1, TNPO3, DDX56, POLR2K, TMEM258, RPAP2, PSMB5, INTS1, ATP6V0C, COX15, RPS19, RTCB, TOPBP1, DIMT1, LSM11, GAPDH, ZBTB35, EXOSC7, SF3B3, KRR1, EIF5, NIP7, PSMA5, CDK9, WDR25, SNAPC2, PSMA4, MEPCE, NDUFA13, DOLK, RHEB, RPLP2, SACM1L, SUPT5H, UTP18, POLR2F, WARS1, UBTF, RBBP6, CSE1L, LSM2, VPS28, NCAPG, RPL4, SNRPD2, SMC2, UTP25, SFPQ, MRPL4, SAP30BP, CEBPZ, SART1, TRMT112, MPHOSPH10, ALG2, CCNH, LYRM4, SUPT6H, LONP1, SON, ZNF574, PSMA7, NAA10, POLD1, RPS21, RPP14, SMG6, CLP1, EIF2B2, DLST, GTF3C2, CHAF1B, EIF4A1, TFIP11, FTSJ3, ATP2A2, WDR70, YRDC, CCT7, MTOR, POLR1B, AAMP, SF3A2, AURKB, COPS3, WDR75, KIN, UROD, RPL8, CCT8, PRPF8, RPS12, GTF2A2, USP5, PSMD13, NMD3, INCENP, ATP5F1D, EXOSC8, GINS2, UBR4, UTP23, SNAPC1, CCT2, PHF5A, CHMP6, PLK4, EXOSC3, RPS24, NAMPT, VCP, PMF1, CTCF, HNRNPU, GPN2, RPS8, U2SURP, GFM1, FAU, TUT1, TOP2A, SDHC, COX11, UBE2L3, GRWD1, GBF1, PSMC3, TRAPPC8, TELO2, RABGGTB, HDAC3, MRPL28, HAUS1, CIAO1, RPA3, NAA38, NUP133, EIF3G, RPL31, TSR1, PSMD14, CDC23, ATP6V1E1, LSM3, SMU1, MRPL43, NUP85, TPT1, PAICS, RPL26, COPA, POLR1A, NCAPD2, TIMELESS, KPNB1, TOP1, TPX2, NRF1, AFG2B, TUBGCP5, IARS1, EIF1AD, SNRNP27, RPS11, EIF2S1, NUDCD3, WDR5, RPS7, NRDE2, IPO11, TTC27, VPS25, SNRPA1, GMPS, ATP5F1A, EIF2S3, PRMT1, XRCC6, SDAD1, RCL1, GSPT1, COPE, PFN1, RPL27A, IK, RPP21, DDX10, MAD2L1, TSLIG1, CHCHD4, MCM6, CPSF3, POLR3K, EIF4E, BUB1B, RNGTT, VARS1, CLNS1A, FARSA, DHODH, NUP214, RPS13, LRR1, SPDL1, RAE1, TINF2, DARS1, CCT5, DDX55
Column: mmc2.xlsx-TSS_Tiling-Gene; mmc2.xlsx-TSS_Tiling-Gene_2
Caption: we tested separately above. We provide alternative gRNA designs for all of them in **Table S1**  Table S1. CRISPRi Tiling library guide RNA and log fold change data

Genes (485): TRIAP1, TGIF2LX, USPL1, EXOSC8, NAA38, ABCF1, CFL1, LSM12, PAICS, RANGAP1, NOC4L, GMPS, POLR2H, EXOSC4, PDYN, NOL6, VPS25, SNRNP35, DIS3, TRMT5, TUBGCP2, ERCC3, EXOSC3, ARL2, HNRNPL, GTPBP4, PRIM1, RPL27A, PRPF8, CCT8, ROMO1, WDR25, PSMD1, RPS13, CEBPZ, PSMA5, CHEK1, KRTAP9-3, CINP, TRMT112, SPC25, UQCRC1, PGGT1B, POLR3K, MYBBP1A, ATP6V1A, GTF3C1, PGAM1, LARS1, UTP15, SMC2, TRRAP, C8A, NDUFA13, TXNL4A, FNTA, RPS12, MMS22L, BANF1, METTL16, NPLOC4, CCNH, PSMB7, EIF4A3, MTG2, HUWE1, RPL12, GTF3A, UBA52, POLR1C, ATP6V0B, GRPEL1, PUF60, KRT71, SRSF1, PASD1, RABGGTB, YARS1, GTF2B, RPP21, GTF2H4, PRPF4, RPL37A, DHPS, DONSON, TTI1, DCTN5, OSGEP, RPS23, ALG14, SNRNP70, DHX9, COX10, EIF2S3, PSMD12, PFN1, NOL9, ACTL6A, EIF3C, MPHOSPH10, MED30, H2AC1, GTF3C2, SACM1L, UBE2L3, RPA1, TTC27, TSR1, WDR70, WDR75, SDHC, ANAPC5, TBR1, CHAF1A, MRPL53, DDX21, SRRM1, RPS6, TARS1, VARS2, POLR3A, CENPA, POLR3C, PAFAH1B1, NAA10, HEATR1, CENATAC, LONP1, MARS2, ZNF574, PABPC1, RPLP1, SRSF7, NOL10, MDN1, CYCS, EIF5B, RP1L1, SPC24, RPL24, AHCY, PRMT5, RBM8A, SF3B5, NIP7, FTSJ3, RRS1, ATP6V1D, RUVBL2, RPS20, SEH1L, MCM3AP, PMPCB, SMC1A, NUDT4, SMC4, THOC5, POLR1B, DNAJA3, CTPS1, RPL11, RPS15A, NAPA, CLEC6A, IL36RN, ABCE1, MRPL46, COX11, EFTUD2, CDC5L, PSMB3, NUP88, RPS18, NUP155, NMD3, EPRS1, DPAGT1, RPL19, RPS16, SAP18, FNDC9, HARS1, DDX47, NHP2, SF3B2, LAS1L, UTP20, DOLK, SNAPC1, RPL36, COPZ1, SKIC8, POP5, COPB2, XPO1, NMT1, CCT7, DDOST, USP5, FAU, WDR3, TELO2, VARS1, DHX8, RPL30, ACTR10, MAK16, ILF3, UBE2N, DLST, SBNO1, CCT3, SNRPA1, NCBP1, CELA2A, RPA2, BUB1B, RPL14, SAMM50, FAM47A, UBTF, YRDC, AURKB, RARS2, CTR9, NUP85, DDX55, TANGO6, DCAF4L2, ATP6V1E1, NAA50, NELFB, CDK7, MVK, PSMB2, CHERP, ARIH1, KRT78, NLE1, TONSL, MRPL4, NOP9, NOL11, PSMD3, DHX15, RBM14, NOP56, PSMD13, RPLP0, MEPCE, LSG1, CPSF2, DNAAF10, TNR, GMPPB, DEFB123, RNGTT, INTS3, YARS2, FARS2, TAF1B, THOC2, EIF3A, MASTL, PRPF38A, TXN, GABPA, TOMM40, SPACA7, KRR1, SUPV3L1, BIRC5, ANAPC2, ARCN1, ECD, PSMG3, EIF2B5, TUBGCP3, CPSF4, RHEB, PFDN2, RCL1, SNRNP25, OGT, TOMM22, CST9L, CSH1, CDK9, SNRPF, PPAN, EXOSC6, RPS7, ACTB, MMP26, RPL8, INSL6, SNAPC2, IARS1, MRPS24, RBMX, USP39, CDT1, SUPT5H, UROD, TBL3, WARS1, H2AC18, KIF11, INS, RTCB, MAGOH, DDB1, POLA2, RPS8, PTPN23, RAN, INTS8, SARS2, EEF2, CKAP5, LCN9, AFG2B, LSM7, PSMC3, NKAP, SLC6A5, CCT6A, RNF20, TIMM23, POLR2I, ANAPC4, SNRPD3, GRWD1, NUDCD3, IMP4, PWP2, PSMD11, PCNA, TBCD, AARS1, RNASE9, MRPS14, RAD51C, NARS1, CPSF3, SNRPD1, TRAPPC1, VPS28, BYSL, TICRR, TNPO3, UBA1, GSPT1, SRSF3, NEDD8, GGPS1, GTF3C5, NOP2, HSD17B10, CYP4A22, INTS1, FGF6, EIF3D, TMEM258, SNW1, RPS21, RPL27, CCT2, CMPK1, MRPL43, EIF3I, DHODH, PPA1, DDX41, RBBP6, TTI2, CLNS1A, CHMP6, CIAO1, COPB1, ALG2, SSX3, DDX56, TSLIG1, COA5, NAT10, GPN3, KPNB1, DHX37, PSMC2, CDC20, POLR2B, NUP160, TFAM, RAD51D, PRMT1, PPAT, DBR1, CDC73, WDR12, RFK, DKC1, HSPD1, RFC4, GART, PPP4C, GUK1, SS18L2, MED11, CDC37, TUBGCP6, XRCC6, ATP2A2, PPP2CA, MED27, TUT1, NDC80, ISG20L2, EXOSC7, EIF5A, HAUS5, BUD31, CMTR1, MCM4, ELAC2, NOP16, COPA, POLR2G, NVL, SMU1, PCID2, RPL18A, POLR2C, PHB1, MSGN1, MYC, KRI1, PSMB4, EXOSC2, MCM3, FARSA, CACNG3, PPWD1, SNRNP27, ADSS2, CTDP1, SNRNP200, KAT8, GINS2, WEE1, S100G, PSMA7, POLR1A, PHF5A, RPL4, PGK1, MCM5, ARGFX, WDR33, PRPF19, CHMP2A, HNRNPC, TRIM42, COL20A1, POP1, EIF2B3, RPL13, PAK1IP1, NCBP2, CRNKL1, GTF2H1, ACTR2, NUDC, SRP19, NUS1, IGBP1, SUPT6H, RPLP2, SYS1, TIMM44, GEMIN5, MED12, PKMYT1, NUTF2, COX15
Column: mmc2.xlsx-Gene_tiling-Gene
Caption: we tested separately above. We provide alternative gRNA designs for all of them in **Table S1**  Table S1. CRISPRi Tiling library guide RNA and log fold change data

Genes (10): CENPA, BRD2, TIMM23, LDB1, WBP1L, SPHK2, DIDO1, WDR83, GGT1, BBS9
Column: mmc2.xlsx-CRISPick_Alt_TSS-Target_Gene_Symbol
Caption: we tested separately above. We provide alternative gRNA designs for all of them in **Table S1**  Table S1. CRISPRi Tiling library guide RNA and log fold change data

Genes (5): ARID1A, ACTL6A, EZH2, LBX1, OR2F1
Column: mmc4.xlsx-Sheet1-Gene
Caption: Table S3. Arraued Screens guide RNA Data

Paper: PMC10202655
